Gene lists read by software from the paper's tables and supplementary files (Rummagene). Names were converted to human gene symbols, whatever the organism studied; row order is not kept.

Genes (13): HSPA5, VEGFA, PKD2, TRIM59, BAK1, S100A4, PTGS2, MYC, KRAS, HGF, ATG5, AGAP2, STAT5B
Column: pharmaceutics-12-00980.nxml--Target_s
Caption: genes, reverting the aberrant cancer phenotype or conferring efficacy and safety to therapeutic agents. **Table 4**  List of acid nucleic molecules used as therapeutic in cancer, and related targetsVEGF, mTOR, HIF1αVEGF, YAP1, HDGF, and CCNE1HGFVEGFCOX-2TRPP2HSP27S100A4TRIM59STAT5BTGF-βKRASEGFRAGAP2miR-9ATG5ADAM10, IGF1R, and CCNG1GRP78Bmi1, MRP5BAK1miR-218miR-122c-MycSHIP1 and BACH1; IRAK1Che-1/AATFmiR-125

Paper: PMC7589909
